Paper: PMC6928996
Gene lists read by software from the paper's tables and supplementary files (Rummagene). Names were converted to human gene symbols, whatever the organism studied; row order is not kept.

Column: ijms-20-06002.nxml--Gene_Name
Caption: The osteo-specific primers (Tools Co., Taichung, Taiwan) used for osteogenic differentiation are shown in **Table 1**  Primers used for osteogenic differentiationALPPRUNX-2SP7SPARCBGLAPCOL1a1GAPDH
Genes (5): ALPP, BGLAP, GAPDH, SP7, SPARC
